Source: Rummagene, which extracts columns of genes from supplementary tables. Genes are given as human symbols even where the study used another organism, and not in the table's order.

Genes (5): CPSF4 PIPOX MTR CEL DLAT
Column: supp_gkw627_nar-00052-met-n-2016-File019.xlsx-Sheet1-disease
Caption: SUPPLEMENTARY DATA

Genes (6): UBASH3A CTSH UBE2L3 POU2AF3 PLEK MMEL1
Column: supp_gkw627_nar-00052-met-n-2016-File014.xlsx-CEL-eGene_name
Caption: SUPPLEMENTARY DATA

Genes (13): ATP23 SULT1A2 BCAR1 CCR3 EEF1AKMT3 RSPH3 SKAP2 CTSH FIGNL1 ADCY3 PRKD2 SUOX C1QTNF6
Column: supp_gkw627_nar-00052-met-n-2016-File014.xlsx-T1D-eGene_name
Caption: SUPPLEMENTARY DATA

Genes (8): UBASH3A UBE2E3 UBE2L3 MMEL1 PLEK CTSH POU2AF3 POGLUT1
Column: supp_gkw627_nar-00052-met-n-2016-File018.xlsx-CEL-eGene_name
Caption: SUPPLEMENTARY DATA

Genes (23): RNASET2 AFF3 PPIP5K2 ORMDL3 GSDMB UBE2L3 GINM1 IL6R IL11RA AP1M2 TMEM116 PPIL3 PXK SUOX PLTP FADS2 IRF5 SYNGR1 ETV7 PRDX6 MMEL1 RSPH3 PLCL2
Column: supp_gkw627_nar-00052-met-n-2016-File018.xlsx-RA-eGene_name
Caption: SUPPLEMENTARY DATA

Paper: PMC5062982
